Gene lists read by software from the paper's tables and supplementary files (Rummagene). Names were converted to human gene symbols, whatever the organism studied; row order is not kept.

Genes (5): ANXA2, FUT4, KPNA3, MELK, MYO6
Column: WJGO-13-867.nxml--Unnamed_3
Caption: Exosomal lncRNAs further regulate core molecules and signaling pathways, leading to tumor progression (Figure **1**)  Relationship between exosomal long non-coding RNAs and microRNAs in colorectal cancerβ-cateninMYO6ANXA2FUT4KPNA3MELK-

Paper: PMC8371516
